Paper: PMC2530859
Gene lists read by software from the paper's tables and supplementary files (Rummagene). Names were converted to human gene symbols, whatever the organism studied; row order is not kept.

Column: gb-2008-9-7-r107-S3.xls-Sheet1-Unnamed_3
Caption: 4a. Additional data file 2 provides Raw data for Figure 4b,c. Additional data file **3**  Additional data file 3Sheet 1 contains all Pfam-filtered human protein interactions, while sheet 2 contains only those interactions with both partners having PDB structures. In each sheet, column A contains the expression correlation h for each interaction, and columns B and C list the structure vulnerability n of interactions not involving or involving, respectively, extremely vulnerable proteins, and the rest of the columns list gene name, protein ID, domain and structure information (PDB accession code of interacting domain or of its Pfam-homologs) of every pair of interacting proteins  Click here for file
Genes (124): ACTB, ACTL6A, ACTR2, ACTR3, AP1B1, AP1G1, AP1G2, AP1S1, AP1S2, AP2B1, AP3B2, AP3D1, AP3M2, AP3S1, AP3S2, AP4M1, AP4S1, ARPC1B, ARPC2, ARPC3, ARPC5, BCL6, BMI1, CASP2, CCNH, CHD4, CORO2A, CREBBP, CSNK2A1, EED, EP300, EPS15, ERCC3, GTF2B, GTF2E1, GTF2E2, GTF2F1, GTF2F2, GTF2H1, GTF2H2, HDAC1, HDAC2, HDAC4, HDAC5, HDAC7, HGS, KAT2B, LTA, LTB, MBD3, MDM2, MRE11, NCOA3, NCOR1, NCOR2, NDUFS2, NDUFS3, NDUFS7, NDUFS8, NDUFV1, NDUFV2, NUP37, NUP43, NUP98, OGT, PBRM1, PFDN2, PFDN5, PFDN6, PIDD1, POLR2B, POLR2C, POLR2E, POLR2F, POLR2G, POLR2H, POLR2I, POLR2J, POLR2K, POLR2L, POP5, POP7, PPP1R10, PSMC1, PSMC2, PSMC3, PSMC4, PSMC5, PSMC6, PSMD1, PSMD11, PSMD13, PSMD14, PSMD2, PSMD3, PSMD6, PSMD7, PSME1, RAD51C, RBBP4, RBBP7, RING1, RPP30, RYBP, SEC13, SMARCA2, SMARCA4, SMARCA5, SMARCC1, SMARCC2, SMARCE1, SMC3, SMC4, STAM, STAT1, TBL1XR1, TBL1Y, TBP, TCF3, TERF1, TRPC1, VBP1, XRCC3, XRCC6

Column: gb-2008-9-7-r107-S3.xls-Sheet1-Unnamed_7
Genes (117): ACTL6A, ACTR2, ACTR3, AP1B1, AP1G1, AP1G2, AP1M2, AP1S1, AP1S2, AP2B1, AP3B1, AP3B2, AP3D1, AP3S1, AP3S2, AP4E1, AP4M1, ARPC1B, ARPC2, ARPC4, ARPC5, BAZ1A, BCL6, BMI1, CAPG, CASP2, CDK7, CHD4, CORO2A, CRADD, CREBBP, CSNK2A1, EED, EPS15, EZH2, GTF2B, GTF2E1, GTF2F2, GTF2H1, GTF2H3, HDAC1, HDAC3, ITPR1, KAT2B, LTA, LTBR, MAPK1, MAPK3, MTA2, MYOG, NCOA3, NCOR1, NCOR2, NDUFS1, NDUFS2, NDUFS7, NDUFS8, NDUFV1, NUP37, NUP98, PBRM1, PCGF2, PFDN1, PFDN5, PFDN6, POLR2A, POLR2B, POLR2C, POLR2D, POLR2E, POLR2F, POLR2G, POLR2H, POLR2I, POLR2J, POLR2L, PPP1CA, PRKD1, PSMC1, PSMC3, PSMC4, PSMC5, PSMC6, PSMD1, PSMD11, PSMD13, PSMD14, PSMD2, PSMD3, PSMD4, PSMD6, PSMD7, PSME2, RAD21, RAD51B, RAD51C, RBBP4, RBBP7, RPP14, RPP25, RPP30, RYBP, SEC13, SMARCA2, SMARCA4, SMARCC1, SMARCC2, SMARCE1, SMC2, STAM, STAM2, STAT2, TBL1Y, TBP, TERF2, TP53, VBP1

Column: gb-2008-9-7-r107-S3.xls-Sheet2-Unnamed_3
Genes (20): AP1G1, CASP2, CCNH, CREBBP, EPS15, GTF2B, GTF2E1, GTF2F1, GTF2F2, GTF2H1, GTF2H2, HGS, KAT2B, MDM2, NDUFS3, NDUFV2, OGT, POLR2G, TERF1, XRCC6

Column: gb-2008-9-7-r107-S3.xls-Sheet2-Unnamed_7
Genes (18): AP2B1, CDK7, CRADD, CREBBP, CSNK2A1, GTF2B, GTF2F2, GTF2H1, GTF2H3, KAT2B, NDUFS2, NDUFV1, POLR2D, POLR2F, STAM2, TBP, TERF2, TP53
